Paper: PMC8932077
Gene lists read by software from the paper's tables and supplementary files (Rummagene). Names were converted to human gene symbols, whatever the organism studied; row order is not kept.

Column: 12920_2022_1211_MOESM2_ESM.xlsx-Table_S1-Table_S1_Metastasis-related_genes_identified_by_WGCNA
Caption: The TME of 1**2**  Additional file 2. Figure S1. The relationship between the genes in our signature and survival-related immune cells
Genes (451): ABCA3 ABCB10 ABCB4 ABCC2 ABHD14B ABHD3 ABLIM1 ACAA1 ACOT4 ACOX2 ADAM11 ADAM12 ADAM23 ADAMTS1 ADAMTS2 ADCY1 ADGRB2 ADGRE2 ADGRG1 ADPRH ADRB2 AFF3 AGPAT4 ALDH1A3 ALDH1B1 ALDH1L1 ALK ANG ANKDD1A ANKRD30B ANXA4 APOE ARFGEF1 ARHGAP24 ARHGAP28 ARHGEF5 ARMCX2 ARMH4 ARX ASB10 ASB9 ASRGL1 ASS1 ATP11A AZGP1 B4GALNT4 BACH2 BAP1 BARX1 BCAS3 BCHE BCL11A BEX1 BFAR BMPR1B BPNT2 BTG1 C1orf116 CA12 CACNB2 CADPS2 CAV1 CAVIN3 CCL28 CCND2 CCNG2 CD200 CD83 CDCA7 CDCA7L CDH1 CDO1 CEP15 CHAC1 CHCHD7 CHGB CHI3L2 CHL1 CHST11 CITED1 CLEC11A CLIC4 CLXN CNTN3 CNTNAP1 COBL COL11A1 COL11A2 COL16A1 COL2A1 COL9A3 COLEC11 COMMD2 COMMD6 COPS9 CORO6 COX6A2 CPA2 CPLX1 CPNE7 CPS1 CRISP1 CSPG4 CTHRC1 CTNNB1 CTSL CUBN CXADR CYBRD1 CYP2E1 CYP39A1 CYRIB CYTL1 DCDC2 DCT DDIT4L DDX25 DENND3 DIAPH2 DIPK2A DLC1 DLL3 DMRT2 DNAJC19 DNAL1 DOCK11 DOCK4 DPH3 DPT DPYS DPYSL2 DTWD1 DUSP4 DYNLRB2 DYSF EAF1 ECM1 EDNRB EED EEF1A2 EEFSEC EFNB3 EGLN3 EHHADH EIF1B EIF4E3 ENO3 ENPP2 ENTPD1 EPHX2 FABP5 FAM120C FAM20A FAM241A FAM24B FAM50B FAP FBXO16 FBXO17 FCGBP FGF9 FKBP1B FKBP5 FLI1 FOXC1 FOXQ1 FZD3 GAD2 GBE1 GEM GJB1 GNAL GNG11 GPR37 GPX7 GSTA3 GSTM3 GSTO2 GSTP1 GSTT2 GTF2E1 H1-2 HACD4 HDAC11 HES6 HFE HINT3 HNMT HOXB7 HOXD1 HPGD HSD17B8 HTR2B HTRA1 HYAL1 ID2 ID4 IGFBP2 IL12RB2 IL1RAP IQCF1 IRS1 ISOC1 ITPR2 JAG2 JPH1 KCNA5 KCNN2 KCNS3 KDELR3 KHDRBS3 KIAA1143 KIF17 KIF9 KIRREL1 KIT KLF5 KLHL13 KRT8 KYNU LAMA1 LAMA5 LAPTM4B LARS2 LDLRAD3 LGI4 LIMS2 LMCD1 LOX LOXL4 LPL LRRK2 LY6G5C LY96 LZTFL1 MAD1L1 MAL MANSC1 MAP2 MAP3K12 MAP3K13 MARCKS MC1R MEGF10 MICAL1 MID1 MIX23 MMACHC MPPED2 MRPS28 MSC MTDH MTUS1 MUC7 MYOM1 NAP1L2 NCK2 NCOA2 NDN NEDD9 NFIA NIPSNAP3A NKIRAS1 NKX3-1 NMT2 NOX5 NPPB NQO1 NRN1 NRTN NTF3 NTNG1 NTRK2 OLFML2A OLIG2 OR7A5 OR7D2 OSBPL2 PAQR8 PCDHB5 PCDHB7 PCDHGA4 PCOLCE PCOLCE2 PDE4B PDK4 PDLIM3 PDZRN3 PEG3 PELI2 PHLDA1 PHYHD1 PIK3C2A PIK3R4 PLA1A PLAAT1 PLCD4 PLSCR4 PNMA2 POGLUT2 POP1 POPDC3 PPARG PPARGC1A PPEF1 PPM1K PPP1R3B PPP1R3C PRAME PRKAR2A PRRX1 PRUNE2 PSG4 PSG5 PTGER4 PTP4A3 PTPRH PTPRN2 PXDN QTRT2 RAB27A RAD52 RANBP17 RAP2B RAPGEF3 RASD1 RASGEF1B RBM15B RBP7 RIMS2 RLN2 RNASE4 RNF125 ROBO1 ROPN1 ROPN1B ROR1 RPL24 RPL29 RPL32 RPL35A RPL39L RPP14 RPS21 RPS6KA2 RTN2 RYR1 S100B SAMD12 SAMHD1 SATB1 SCCPDH SCGB1D2 SCIN SCRN1 SELENOK SEMA3C SERP1 SERPINB9 SETBP1 SFI1 SFMBT2 SFRP1 SH3D19 SHC4 SHE SIAH2 SLAMF1 SLC16A10 SLC1A1 SLC1A4 SLC25A15 SLC25A26 SLC25A32 SLC25A45 SLC27A5 SLC2A12 SLC35F2 SLC38A1 SLC38A5 SLC3A1 SLC44A3 SLC6A15 SLC7A2 SLCO3A1 SLCO5A1 SNCA SNX25 SORBS2 SORCS2 SOS1 SOSTDC1 SOX15 SOX9 SPACA9 SPAG16 SPATA9 SPP1 SPRING1 SPRY1 SQLE SRD5A1 STEAP1 STK32B STUM SULT4A1 SYNPR TEKT3 TEP1 TESK2 TFDP2 TFF3 THBS2 TIMP3 TIPARP TJP2 TLCD1 TLR1 TMEM125 TMEM14A TMEM41A TMEM45A TMEM71 TNFRSF10D TNFRSF19 TNNT1 TPD52L1 TPM4 TRPM2 TSPAN5 TSPAN7 TSPYL5 TUSC3 TXNIP TXNL4B TYR UBE2E2 UCN UCN3 USF3 VWCE WDR53 XG YTHDF3 ZNF217 ZNF284 ZNF415 ZNF423 ZNF532 ZNF596 ZNF667

Column: 12920_2022_Article_1211.nxml--Gene_symbol
Caption: through univariate Cox regression test (P < 0.05) (Fig. 3B). Low expression of GSTM3, ADRB**2**  The genes and their coefficients in the prognostic modelEEFSECEEF1A2ALDH1A3CTNNB1COMMD2
Genes (5): ALDH1A3 COMMD2 CTNNB1 EEF1A2 EEFSEC
